Gene lists read by software from the paper's tables and supplementary files (Rummagene). Names were converted to human gene symbols, whatever the organism studied; row order is not kept.

Genes (19): AGO1, AGO3, AGO4, ATP2A2, BCL11B, C1orf216, CHMP1A, CLSPN, FAM186A, MDK, NRBP2, PCCB, PUF60, RC3H1, RELA, SCRIB, SPATA33, SPIRE2, WNT3
Column: 41598_2023_42578_MOESM2_ESM.xlsx-SD_9A-Unnamed_1
Caption: while the second and third PCs differentiate between Asian and European populations (Supplementary Fig. **2**)  Supplementary Information 1

Genes (309): ABHD2, ACE, ADGRB3, ADGRV1, AGBL4, AIG1, AKAP6, AKT3, ALPK3, AP3B2, AP3D1, AP5B1, ARF5, ARHGAP1, ARHGAP44, ARL17B, ARL3, AS3MT, ASIC1, ATP5MJ, ATXN7, B3GAT1, BABAM2, BAG5, BCL2L12, BCL7A, BHLHE22, BNIP3L, BORCS7, BRINP2, BTBD18, C10orf95, C12orf43, CA7, CACNA1C, CALN1, CAMKK2, CATSPER2, CCDC92, CDC20, CDC25C, CDH16, CENPL, CHRNA3, CHRNA5, CHRNB4, CILP2, CISD2, CKB, CLU, CNNM2, CNNM3, CNTN4, COA8, COQ10B, CPEB1, CPNE7, CREB3L1, CREB3L4, CRHR1, CRTC2, CSDE1, CSMD1, CTNND1, CUL3, CUL9, CYP7B1, DARS2, DBNDD1, DDHD2, DEF8, DENND4B, DGKI, DLGAP2, DLX1, DLX2, DNAH10, DNAJC11, DNMT3A, DOC2A, DOT1L, DPYD, DRD2, DYNC1LI2, EFNA5, EGR1, EIF5, ELAC2, ELAVL4, ELL3, ELOVL1, EMB, EMX1, ENOX1, EPHX2, ETF1, EXOC4, EYS, FAM120A, FAM120AOS, FAM53C, FANCI, FANCL, FOXN2, FURIN, FUT9, GABBR2, GALNT10, GALNT17, GATAD2A, GATAD2B, GLB1L2, GRAMD1B, GRIN2A, GRM1, GRM3, GSDME, HARBI1, HCN1, HMOX2, HNF1A, HSPA9, HSPD1, HSPE1-MOB4, IGSF9B, INAVA, INO80E, KAT5, KCNB1, KDM3B, KDM4A, KIAA1549, KIF18A, KIF21B, KLC1, KLF10, KLF6, KLHL20, KLHL21, LETM2, LPCAT4, LRRC4, MAD1L1, MANBA, MAP3K11, MAPT, MARK3, MAU2, MED18, MED19, MED27, MED8, MEF2C, METTL15, MFAP1, MFAP3, MGAT3, MIEF1, MLXIP, MRPL33, MSI2, MYT1L, NAB2, NDFIP2, NDUFAF7, NEBL, NEGR1, NMB, NMRAL1, NRGN, NRIP1, NSD3, NXPH1, OASL, OPCML, OPRD1, PAK6, PCDH17, PCDHA1, PCDHA11, PCDHA12, PCDHA13, PCDHA2, PCDHA3, PCDHA4, PCDHA5, PCDHA6, PCDHAC1, PCGF3, PCNX3, PDE4B, PDIA3, PHACTR4, PHF13, PHF2, PLCH2, PLCL2, PLEKHM1, PLK2, PLPP5, POC1B, POFUT3, POLG, PPIP5K1, PPP1R13B, PPP1R16B, PPP1R21, PTBP2, PTGIS, PTK2B, PTPRD, PTPRK, QPCT, RAB42, RALGPS1, RBM26, RBMS3, REEP2, RFTN2, RGS6, RLBP1, RNF122, RNF38, RPL13, RPS19BP1, SCAF1, SCARA3, SDCCAG8, SDHAF1, SEC11A, SERF2, SERINC4, SERPINC1, SETD6, SF3B1, SFXN2, SFXN5, SGCD, SHANK3, SIKE1, SIPA1, SLC39A1, SLC9B1, SLC9B2, SMARCD1, SMG6, SNAP91, SNCA, SP4, SPECC1, SPG7, SPPL2C, SPPL3, SRPK2, SRR, STH, STON1-GTF2A1L, STRC, STRN, SUFU, TAF12, TAOK2, TBC1D15, TDRD9, TERB1, THAP3, THAP8, THOC7, TIE1, TMEM161B, TMEM219, TMTC1, TMX2, TRANK1, TRIM8, TRMT61A, TRNAU1AP, TRPC4, TRPM6, TSNARE1, TSPAN16, TSPAN2, TSSK6, TXNRD1, UBE2D2, UBE2D3, VRK2, VSIG2, WDR62, WDR73, WDR76, WSCD2, YJEFN3, YTHDF2, YWHAE, ZBTB37, ZBTB48, ZDHHC5, ZEB2, ZFYVE21, ZNF276, ZNF281, ZNF365, ZNF536, ZNF592, ZNF664, ZNF804A, ZNF835, ZSCAN2
Column: 41598_2023_42578_MOESM2_ESM.xlsx-SD_9A-Unnamed_3
Caption: while the second and third PCs differentiate between Asian and European populations (Supplementary Fig. **2**)  Supplementary Information 1

Paper: PMC10509162
